Paper: PMC6917802
Gene lists read by software from the paper's tables and supplementary files (Rummagene). Names were converted to human gene symbols, whatever the organism studied; row order is not kept.

Column: 41598_2019_55686_MOESM1_ESM.docx-0-Unnamed_0
Caption: = 1.04, 95% CI = 0.77–1.41; P for trend = 0.64; see Supplementary Table **S2**  SUPPLEMENTARY INFO (material)
Genes (8): DBP, FADS1, FADS2, GLA, HSD11B1, TEAD1, TG, TIMP1
